Paper: PMC11364382
Source: Rummagene, which extracts columns of genes from supplementary tables. Genes are given as human symbols even where the study used another organism, and not in the table's order.

Column: jci-134-179391-s082.xlsx-supp_table_4-gene
Genes (1258): ABCC1 ABI1 ABLIM1 ACP5 ACTB ACTG1 ACTN1 ACTN4 ADAM10 ADAM12 ADAM19 ADGRE5 ADGRG1 ADK ADRB2 ADTRP AFAP1 AFDN AFF1 AFG2A AGTRAP AHI1 AHNAK AHR AIF1 AKAP13 AKAP9 AKT3 ALMS1 ALOX5AP ALPK1 ANK1 ANK3 ANKRD11 ANKRD12 ANKRD17 ANKRD18A ANKRD26 ANKRD36 ANKRD36C ANKRD44 ANKRD55 ANLN ANTXR2 ANXA1 ANXA2 ANXA5 AOPEP AP3M2 APBA2 APOBEC3B APOBEC3C APOBEC3G APOBEC3H APOLD1 APP AQP3 ARAP2 ARB2A ARHGAP15 ARHGAP26 ARHGAP35 ARHGAP5 ARHGEF10 ARHGEF12 ARID1B ARID2 ARID4B ARID5A ARID5B ARIH1 ARL6IP1 ARMH1 ASCC3 ASCL2 ASF1B ASPM ATAD2 ATAD2B ATAD5 ATM ATP11B ATP1B1 ATP2B1 ATP8A1 ATP8B4 ATP9B ATR ATXN1 ATXN7 AURKB AUTS2 AXIN2 B2M BACH2 BASP1 BATF BAX BAZ2B BBC3 BBX BCAT1 BCL11B BCL2 BCL2L11 BEX2 BEX3 BHLHE40 BICDL1 BIRC3 BIRC5 BLTP1 BRAF BRCA1 BRCA2 BST2 BTBD9 BTG2 BTG3 BTRC BUB1 C12orf75 C19orf38 C1orf162 C1orf54 CACNA2D4 CADM1 CALM3 CALR CAMK1 CAMK1D CAMK4 CAPG CARD16 CASK CASP8AP2 CASS4 CBLB CCDC141 CCDC50 CCDC66 CCDC7 CCDC88A CCDC91 CCL3 CCL3L1 CCL4 CCL4L2 CCNA2 CCNB1 CCNB2 CCNH CCNL1 CCR4 CCR5 CCR7 CCR8 CD109 CD2 CD247 CD27 CD38 CD3D CD4 CD40LG CD5 CD52 CD55 CD59 CD6 CD69 CD7 CD70 CD74 CD82 CD84 CD86 CD96 CDC14A CDC20 CDC25B CDC42EP3 CDC42SE2 CDCA2 CDCA3 CDCA5 CDCA7 CDCA8 CDIN1 CDK1 CDK17 CDK2AP2 CDK5R1 CDK6 CDKN1A CDKN1B CDKN2A CDKN2D CDKN3 CDT1 CEBPD CELF2 CEMIP2 CENPA CENPE CENPF CENPM CENPP CENPU CENPW CEP112 CEP128 CEP290 CEP55 CEP70 CEP85L CFL1 CHD1 CHD2 CHD7 CHD9 CHGB CHI3L2 CHN1 CHST11 CITED2 CKAP2L CKLF CKS1B CKS2 CLASP1 CLASP2 CLDND1 CLEC2B CLEC2D CLIC1 CLIC2 CLIC3 CLIC5 CLMB CLNK CLSPN CLSTN3 CLU CMTM8 CNIH2 CNOT6L COA1 COG5 COL5A3 COLGALT2 COP1 CORO1A CORO1B COTL1 COXFA4L3 CPA5 CPEB2 CPNE2 CPNE7 CRADD CREM CRIM1 CRIP1 CRIP2 CRY1 CRYBG1 CSF1 CSF2RB CSGALNACT1 CSNK1G3 CST3 CST7 CTLA4 CTNNAL1 CTNNB1 CTSA CTSB CTSC CTSH CTSL CTSW CUL3 CXCL13 CXCR3 CXCR4 CXCR6 CYP7B1 CYTH1 DDHD1 DDX21 DENND1A DENND1B DENND4A DGKH DHFR DHRS3 DIAPH3 DISP1 DLGAP5 DMXL2 DNAAF4 DNAH8 DNAJC9 DNMT1 DOCK10 DOCK2 DOCK5 DOCK7 DOCK9 DPP4 DPYD DTHD1 DTL DUSP1 DUSP16 DUSP2 DUSP4 DUSP6 DUT DYNLL1 DYRK1A E2F1 EBI3 EEF1A1 EEF1B2 EEIG1 EGR1 EIF2AK2 EIF4A3 ELMO1 EMB EML4 EMP3 ENO1 ENPP3 ENTPD1 EOMES EPAS1 EPB41 EPHA4 EPHB6 EPSTI1 ERC1 ERN1 ESCO2 ETV6 ETV7 EVI2B EXOC4 EXOC6B EZH2 EZR F2R F2RL1 F5 FAAH2 FABP5 FAF1 FAM111B FAM117B FAM153A FAM174B FAM184A FANCI FANK1 FAS FBLN7 FBXL17 FBXL20 FBXO11 FBXO32 FBXO34 FBXO5 FBXW7 FCER1G FCHO2 FCHSD2 FCMR FCRL3 FEN1 FHIT FKBP5 FLNA FNDC3A FNIP2 FOS FOSB FOXM1 FOXN3 FOXO1 FOXP1 FOXP3 FRMD4B FRY FTH1 FTL FURIN FUT7 FUT8 FXYD1 FXYD2 FXYD7 FYB1 FYN GADD45A GADD45B GADD45G GAPDH GBP1 GBP2 GBP5 GCC2 GCHFR GCNT4 GEM GIMAP4 GIMAP7 GINS2 GK GKAP1 GLCCI1 GLIPR1 GLRX GLS GLUL GNA15 GNAQ GNG2 GNG4 GNLY GOLGA4 GOLGB1 GOLIM4 GPA33 GPAT3 GPCPD1 GPHN GPI GPRASP1 GPRIN3 GRK5 GTSE1 GZMA GZMB GZMH GZMK GZMM H1-0 H1-1 H1-10 H1-2 H1-3 H1-4 H1-5 H2AC11 H2AC12 H2AC13 H2AC14 H2AC16 H2AC20 H2AC21 H2AC4 H2AC8 H2AX H2AZ1 H2AZ2 H2BC11 H2BC14 H2BC15 H2BC18 H2BC21 H2BC3 H2BC9 H3C1 H3C10 H3C12 H3C2 H3C3 H3C4 H3C7 H3C8 H4C1 H4C2 H4C3 H4C4 H4C6 H4C8 H4C9 HCST HDAC9 HELLS HERC1 HERC5 HIF1A HIPK1 HIVEP1 HIVEP2 HIVEP3 HJURP HKDC1 HLA-A HLA-DMA HLA-DPA1 HLA-DPB1 HLA-DQA1 HLA-DQB1 HLA-DRA HLA-DRB1 HLA-DRB5 HLF HMGB1 HMGB2 HMGB3 HMGN2 HMGN5 HMMR HNRNPAB HNRNPLL HOPX HPCAL4 HPGD HRH2 HSF4 HSP90AA1 HSP90AB1 HSP90B1 HSPA1A HSPA8 HSPB1 HSPD1 HTRA1 HUWE1 ICA1 ICOS ID2 ID3 IER2 IER3 IER5 IFI27 IFI44L IFI6 IFITM1 IFITM2 IFITM3 IFNG IFNGR1 IFNGR2 IFRD1 IGFBP4 IGFL2 IGFLR1 IKZF2 IKZF3 IL10RA IL12RB2 IL18RAP IL21 IL21R IL2RA IL2RB IL2RG IL32 IL4I1 IL6R IL6ST IL7R IMMP2L INPP4B INPP5D IPCEF1 IQCH IQGAP2 IRAG2 IRF1 IRF4 IRF8 IRS2 ISG15 ISG20 ITGA1 ITGA4 ITGA6 ITGB1 ITGB2 ITK ITM2A ITM2C ITPKB ITPR1 ITPR2 IVNS1ABP JAML JARID2 JMJD1C JMY JUN JUNB KANK2 KANSL1 KAT2B KAT6A KAT6B KDM4D KDM6A KDM6B KDM7A KIAA0319L KIF11 KIF14 KIF15 KIF20A KIF20B KIF22 KIF23 KIF4A KIFC1 KLF10 KLF12 KLF2 KLF3 KLF6 KLF7 KLHL2 KLRB1 KLRG1 KMT2C KNL1 KPNA2 L1CAM L3MBTL3 LAG3 LAIR2 LAMP3 LAPTM4B LATS2 LAYN LCORL LCP1 LDHA LDLR LDLRAD4 LEF1 LEPROTL1 LGALS1 LGALS3 LGMN LHX1 LIG1 LIMA1 LIME1 LMNA LMNB1 LMO7 LPP LRBA LRCH3 LRP12 LRRC32 LRRC8C LRRC8D LRRFIP2 LSR LTB LTK LUC7L3 LUZP1 LY6E LY9 LY96 LYAR LYZ LZTS3 MACF1 MAF MAGEH1 MAGI3 MAL MAML2 MAN1A1 MAN2A1 MAP10 MAP3K1 MAP3K4 MAP3K5 MAP3K8 MAP6 MAPK8 MARCHF3 MARCHF6 MAST4 MATK MBNL1 MBOAT2 MCC MCL1 MCM2 MCM3 MCM4 MCM5 MCM7 MCM9 MCOLN2 MCTP2 MDN1 MED13L METRNL MGAT4A MGAT5 MIF MKI67 MKLN1 MLLT3 MPP7 MSI2 MT-ATP6 MT-ATP8 MT-CO1 MT-CO2 MT-CO3 MT-CYB MT-ND1 MT-ND2 MT-ND3 MT-ND4 MT-ND4L MT-ND5 MT-ND6 MT1E MT2A MT3 MTHFD2 MVB12B MX1 MX2 MXD3 MXI1 MYADM MYBL1 MYBL2 MYC MYCBP2 MYH9 MYL6 MYO1D MYO5A MYO7A MYO9A MZB1 NAMPT NAP1L4 NASP NCALD NCAPG NCAPG2 NCAPH NCDN NCOA1 NCOA2 NCOR2 NCR3 NDFIP2 NEBL NELL2 NETO2 NFAT5 NFIA NFKB1 NFKBIA NFKBIZ NIBAN1 NIPBL NKG7 NKTR NMB NOLC1 NOSIP NPDC1 NR3C1 NR3C2 NSD2 NSG1 NSMCE2 NT5E NUCB2 NUSAP1 OAS1 OGT OSBPL3 OSBPL8 P2RY8 PABPC1 PACSIN1 PAG1 PAM PAN3 PARP14 PARP8 PASK PATJ PBXIP1 PCBP3 PCLAF PCNA PCNX1 PCNX2 PDCD1 PDCD4 PDE3B PDE4A PDE4B PDE4D PDE4DIP PDE7A PDE7B PDE8A PDE9A PDLIM1 PDS5B PECAM1 PELI1 PER3 PERP PFN1 PGAM1 PGAP1 PGK1 PHACTR2 PHEX PHF21A PHIP PHLDA1 PHLPP1 PHTF2 PI16 PIAS1 PIBF1 PIK3CA PIK3R1 PIK3R5 PIM1 PIM2 PIM3 PKM PKMYT1 PKP4 PLAAT3 PLAAT4 PLAC8 PLCB1 PLCG2 PLCL1 PLCL2 PLCXD2 PLEC PLEK PLEKHA5 PLK1 PLP2 PMAIP1 PMCH PMEPA1 POLA1 POLQ POU2F1 PPARG PPP1R10 PPP1R15A PPP1R16B PPP2R2B PPP2R5C PPP3CA PRC1 PRDM1 PRDM2 PRF1 PRG4 PRKCA PRKCB PRKCH PROK2 PRR5L PRRG2 PRSS23 PSME4 PTCH2 PTGDR PTGER2 PTGER4 PTK2 PTMS PTP4A3 PTPN13 PTPRJ PTPRM PTTG1 PYHIN1 QKI QTMAN RAB11FIP1 RAB31 RABGAP1L RAD51AP1 RADX RALGAPA1 RALGAPA2 RAP1GAP2 RAPGEF1 RAPGEF2 RAPGEF6 RASA3 RASGRF2 RASGRP2 RBM44 RBPJ RCAN2 RERE RESF1 RFX2 RFX3 RGCC RGS1 RGS16 RHOB RHOC RHOH RIC3 RICTOR RIPOR2 RNASET2 RNF130 RNF144A RNF19A RNF213 RNF38 RORA RORC RPL10 RPL12 RPL13 RPL19 RPL28 RPL3 RPL30 RPL32 RPL34 RPL36A RPL39 RPL41 RPLP0 RPLP1 RPS12 RPS13 RPS14 RPS15A RPS18 RPS19 RPS2 RPS21 RPS23 RPS27 RPS27A RPS27L RPS3 RPS3A RPS5 RPS6 RPS6KA3 RPS6KA5 RPS6KC1 RPS8 RRAGD RRAS2 RRM2 RSRP1 RTKN2 RTTN RUNX1 RUNX3 S100A10 S100A11 S100A4 S100A6 S1PR1 SAMD12 SAMD3 SAMD9L SAMSN1 SARAF SAT1 SATB1 SBF2 SCAPER SCLT1 SCMH1 SCML1 SCML4 SELENOM SELL SELPLG SENP7 SEPTIN11 SERINC5 SERPINB6 SERPINB9 SESN1 SESN3 SESTD1 SETD7 SFMBT2 SGK1 SGMS1 SGO2 SH2D1A SH3BGRL3 SH3RF2 SHTN1 SIK3 SIPA1L1 SIRPG SKAP1 SKAP2 SKIL SLA SLAMF7 SLC12A6 SLC16A1 SLC1A4 SLC27A2 SLC2A3 SLC38A2 SLC39A10 SLC40A1 SLC49A4 SLC4A10 SLC4A7 SLC7A5 SLC9A9 SLCO3A1 SLF1 SLFN5 SMAD3 SMAD7 SMAP2 SMARCA2 SMC1A SMC2 SMC4 SMCHD1 SMURF1 SNED1 SNTB1 SNX9 SOCS3 SORL1 SOS1 SOS2 SOX13 SOX4 SPART SPATS2L SPC24 SPEF2 SPI1 SPIDR SPINT2 SPOCK2 SPON1 SPTBN1 SRGN SSBP2 ST6GAL1 ST6GALNAC1 ST8SIA1 ST8SIA6 STAG1 STAM STAT1 STAT4 STING1 STK17B STMN1 STOM STX11 STX1B STXBP4 STXBP5 SUSD6 SVIL SYDE2 SYNE2 SYT11 SYTL2 TAB2 TAF4B TAFA2 TAGAP TAGLN2 TAMALIN TANK TBC1D22A TBC1D4 TBC1D8 TBL1X TBXAS1 TC2N TCEA3 TCEAL3 TCEAL4 TCF12 TCF4 TCF7 TCN1 TENT5C TET2 TFRC TGFBR2 TGFBR3 THADA THEMIS TIFA TIGIT TIMP1 TIMP2 TIPARP TK1 TLE4 TMEM106C TMEM123 TMEM131 TMEM65 TMIGD2 TMOD1 TMPO TMSB10 TMSB4X TNF TNFAIP3 TNFRSF13B TNFRSF18 TNFRSF1B TNFRSF4 TNFRSF9 TNFSF13B TNFSF8 TNIK TNIP3 TNKS TNRC6B TNRC6C TOB1 TOP2A TOX TOX2 TP53INP1 TP63 TPI1 TPM4 TPR TPT1 TPX2 TRAPPC9 TRERF1 TRIM22 TROAP TRPS1 TSC22D2 TSC22D3 TSHZ2 TSPAN13 TSPAN2 TSPAN5 TSPYL2 TTC16 TTC3 TTC39C TTN TUBA1A TUBA1B TUBA1C TUBA4A TUBB TUBB4B TUT4 TWIST1 TXK TXN TXNIP TYMP TYMS TYROBP UBALD2 UBASH3B UBE2C UBE2E3 UBE2S UBR5 UCP2 UCP3 UGCG UHRF1 USP15 USP25 USP3 USP47 USP49 USP51 USP53 UST UTRN VAV3 VIM VMP1 VPS13B VSIR WDFY2 WDPCP WHRN WNK1 WNT7A WRN WWOX XBP1 XCL1 XCL2 XKR6 XPR1 XYLT1 YWHAH YWHAQ ZBED2 ZBTB10 ZBTB16 ZBTB20 ZBTB38 ZC2HC1A ZC3H12D ZEB1 ZEB2 ZFAND3 ZFP36 ZFP36L1 ZFP36L2 ZFYVE9 ZMAT1 ZNF292 ZNF331 ZNF365 ZNF407 ZNF644 ZNF683 ZNF831 ZNRF1 ZRANB3 ZSWIM5 ZSWIM6 ZWINT
